Paper: PMC8495008
Gene lists read by software from the paper's tables and supplementary files (Rummagene). Names were converted to human gene symbols, whatever the organism studied; row order is not kept.

Column: DataSheet_2.docx-2-Gene_markers
Caption: Click here for additional data file
Genes (43): LAG3, CD3E, CD8A, IRF5, STAT5B, GATA3, KIR3DL1, CD2, STAT6, HLA-DQB1, KIR2DS4, CD8B, CTLA4, HLA-DPA1, HLA-DRA, STAT3, IL21, STAT5A, STAT4, IL10, MS4A4A, CD86, KIR3DL2, CCL2, IL17A, CD68, HLA-DPB1, CD79A, KIR2DL4, IL13, BCL6, GZMB, CCR8, KIR2DL3, CCR7, CD163, KIR3DL3, STAT1, VSIG4, FOXP3, CD3D, CD19, KIR2DL1

Column: fimmu-12-717688.nxml--Gene_markers
Caption: Tfh cells, Th17 cells, Tregs and exhausted T cells were also examined ( Supplementary **Table 3**)  Correlations between PTP4A3 expression and related gene markers in the GEPIA databaseNormalPCD19CD79ACD86CD115(CSF1R)INOS(NOS2)IRF5COX2(PTGS2)GATA3STAT6STAT5AIL13FOXP3CCR8STAT5BTGFβ(TGFB1)
Genes (11): IRF5, IL13, FOXP3, STAT5B, CCR8, STAT6, CD19, CD79A, STAT5A, CD86, GATA3
